Paper: PMC9251712
Gene lists read by software from the paper's tables and supplementary files (Rummagene). Names were converted to human gene symbols, whatever the organism studied; row order is not kept.

Column: 10-1055-s-0041-1742169-s210152-4.xls-Supplementary_Table_S4-Unnamed_2
Caption: ( Supplementary Table S3 [available in the online version]) and 146 for ORM2 ( **Supplementary Table S4**)  Supplementary Table S4
Genes (10): AKNA, BHLHE40, COL27A1, KIF12, ORM1, ORM2, TMEM268, TNFSF15, WDR31, WHRN

Column: 10-1055-s-0041-1742169-s210152-2.xls-Supplementary_Table_S2-Unnamed_2
Caption: GWAS data including all SNP–phenotype associations with p < 10 −4 are shown in **Supplementary Table S2**  Supplementary Table S2
Genes (165): ABCB9, ADGRL3, ADGRV1, AFF1, AGAP1, AK3, AKNA, ALK, ANKRD18B, ANO1, APBA1, APBB2, ARHGAP44, ATP11A, ATP2B2, BEAN1, BNC2, BRINP1, CAMKK1, CATSPERT, CD37, CDC73, CDH20, CDHR3, CFAP161, CHIA, CHODL, CLIC5, CNTNAP2, COL27A1, CRAT, CREB5, CSH1, CSH2, CSMD1, CTIF, CTNNA3, DCBLD2, DENND2D, DIABLO, DISP1, DLGAP1, DNAI7, DNAJC27, DNER, DOK6, DOLPP1, DPF3, DPP6, DRC8, DRGX, ERI2, ESR1, ESRRG, EYS, FAM124B, FBN2, FBRSL1, FGF14, FOXO3, FTSJ3, FXYD5, FYN, GCFC2, GDA, GJA10, GLB1L2, HBEGF, HELT, HK3, HTR2A, IER5L, IGF1R, IL12RB2, ITPR3, IYD, KCND3, KCNQ1, KLF12, KRAS, LARGE1, LCA5, LMTK1, LRTM2, LSM8, LTBP2, LY86, LYRM1, MAP2K2, MDN1, MEGF11, MICAL3, MMP16, MTX2, MUC2, MYO5B, MYT1L, NELL1, NLRP14, NRG2, NRP1, ORM1, ORM2, P3H2, PAPSS2, PCDH15, PCDH18, PCDH9, PDE5A, PDXDC1, PID1, PIGZ, PITPNM2, PKP3, PLA2G4C, PLCH1, PLGRKT, POMT2, PPP2R1B, PPP2R2C, PRDM16, PRDM2, PRKAG2, PRKG1, PRL, PRRC2B, PSMC5, PTPA, PTPN2, PTPN4, PTPRD, RGS9, RHOBTB3, RNLS, RPS6KC1, RUNX1, SACK1F, SLC39A11, SLC6A16, SLC6A19, SLITRK1, SMARCD2, SMIM13, SMYD2, SPAG16, ST3GAL4, TBCB, TBPL1, TEAD2, TEK, THSD4, TIAM2, TMEM14B, TNFRSF14, TNRC6A, TRERF1, TSPAN9, TULP4, VAV2, WWOX, YWHAH, ZNF169, ZNF214, ZNF346, ZNF831

Column: 10-1055-s-0041-1742169-s210152-3.xls-Supplementary_Table_S3-Unnamed_2
Caption: -eQTL variants for ORM1 expression that reached Bonferroni significance ( p < 0.05/28,133) ( **Supplementary Table S3**)  Supplementary Table S3
Genes (11): AKNA, BHLHE40, BSPRY, COL27A1, ORM1, ORM2, RGS3, TMEM268, TNFSF15, WDR31, WHRN
